Source: Rummagene, which extracts columns of genes from supplementary tables. Genes are given as human symbols even where the study used another organism, and not in the table's order.

Genes (79): PDCD1, TNFSF4, KIR2DL3, HLA-DOA, HLA-A, HLA-DQB1, LGALS9, ADORA2A, HLA-B, CD80, CD96, CD274, KIR2DS2, CD226, HLA-DOB, CTLA4, TNFRSF4, ICOSLG, KIR3DL1, LAG3, PDCD1LG2, HLA-DMB, BTN2A1, TNFRSF18, KIR3DS1, HLA-DPA1, CD28, HLA-DRB1, CD70, CD160, TNFSF9, ICOS, BTNL3, HLA-DMA, TDO2, KIR2DL1, CD40LG, TNFRSF9, CD40, TNFSF18, HLA-E, CD86, HLA-G, KIR3DL3, KIR2DS3, HAVCR2, BTN2A2, HLA-DRA, CD27, KIR2DS5, SIRPA, HLA-DRB5, HLA-DRB4, KIR2DL2, BTNL9, CEACAM1, VSIR, KIR2DL5A, HLA-DRB3, KIR2DL4, TNFSF14, CD47, KIR2DS4, HLA-F, BTN3A1, TIGIT, CD209, HLA-DPB1, KIR2DL5B, HLA-C, PVR, TNFRSF14, HLA-DQA1, IDO1, KIR2DS1, KIR3DL2, VTCN1, BTLA, CD276
Column: 41598_2025_85390_MOESM1_ESM.xlsx-Sheet1-Table_S1_Summary_of_immune_checkpoint_genes_collections

Paper: PMC11928561
